Paper: PMC10266049
Gene lists read by software from the paper's tables and supplementary files (Rummagene). Names were converted to human gene symbols, whatever the organism studied; row order is not kept.

Column: ijmsv20p0870.nxml--Gene
Caption: before analysis. Finally, we identified five genes that were significantly associated with the prognosis: EHD**1**  Expression of prognostic genesEHD1RAC1SFPQDAB2PABPC4
Genes (5): SFPQ, EHD1, DAB2, RAC1, PABPC4
